Paper: PMC7156523
Gene lists read by software from the paper's tables and supplementary files (Rummagene). Names were converted to human gene symbols, whatever the organism studied; row order is not kept.

Column: 41419_2020_2381_MOESM7_ESM.xls-MOB2_229vsCON_229_deg_all-Supplementary_table_2_Gene_set_enrichment_analysis_of_MOB2-regulated_genes_in_LN-229_cells
Caption: To gain insight into the mechanism of action of MOB**2**  Supplementary Table 2. Gene set enrichment analysis of MOB2-regulated genes in LN-229 cells
Genes (193): ABCG8, ACKR3, ACSL5, ACSS3, ADAM8, ADAMTS14, ADAP1, ADGRF4, AJAP1, ALPK2, ALPP, AMPD3, AMTN, ANXA10, ANXA8, ANXA8L1, AOX1, APBB1IP, ASIC2, ATP6V0D2, BAIAP3, BASP1, BEND7, BEX1, BMPER, C1S, C6orf141, CA3, CACNA1C, CALB2, CCBE1, CCK, CD24, CDH4, CDH6, CGB8, CLDN11, CLU, COL1A1, COL4A6, COL5A2, COX7A1, CPVL, CPXM2, CPZ, CREB3L1, CRISPLD1, CSAG2, CSMD2, CT45A10, CXCL8, CYP2S1, DACH1, DAW1, DCT, DENND2A, DIO2, DOCK2, ELAPOR2, ELFN2, EPAS1, EPB41L4B, EREG, EYA2, F2RL2, FAM167A, FCGBP, FIBCD1, FLI1, FOLR3, FOXF1, FYB1, GAGE1, GAGE12J, GALNT6, GCNT3, GPC4, GPR68, GPR78, GPRC5C, GRAMD1B, GRB14, HHIP, HHIPL2, HKDC1, HTR2B, IGFN1, IL13RA2, IL24, IL33R, IL6, INSYN2B, JPH2, KCNA2, KCNJ15, KCNN2, KCTD4, KIAA1671, KISS1, KIT, KRT34, KRT79, KRT81, KYNU, L1CAM, LAMA5, LAMC2, LAYN, LDLRAD4, LIPG, LOC102724428, LRRC17, MAGEA10, MAGEA11, MAGEA2B, MAGED4, MAP9, MARCHF4, MEGF6, MGAM2, MGP, MGST1, MME, MMP1, MMP3, MYL9, MYO7B, NAP1L2, NMNAT2, NNMT, NPTX1, NPY4R, NPY4R2, PADI1, PADI3, PAGE5, PAX6, PCDHA6, PDCD1LG2, PEAR1, PITPNM3, PITX1, PLAU, PLEK2, PLEKHA6, PLXNA4, PSG4, PTGFR, PTPRN, QPCT, RAB27B, RIMS2, ROS1, RRAD, SACK1G, SAGE1, SCARA3, SCG5, SERF1B, SERPINB2, SERPINB7, SERPINE1, SH3GL2, SIRPB1, SLAMF7, SLC37A1, SLC7A8, SNAI2, SORL1, SOX11, SOX9, SPANXA1, SPANXB1, SPOCD1, SPTB, ST18, ST8SIA2, STC1, TBX1, TENM2, TMEM130, TMEM158, TMPRSS15, TSPAN10, TUBA3C, TUBA4A, VEGFC, VGLL3, VIPR1, WNT7B, WWC1, ZBTB7C, ZNF208

Column: 41419_2020_2381_MOESM7_ESM.xls-MOB2_229vsCON_229_deg_all-Unnamed_6
Caption: To gain insight into the mechanism of action of MOB**2**  Supplementary Table 2. Gene set enrichment analysis of MOB2-regulated genes in LN-229 cells
Genes (191): ABCG8, ACKR3, ACSL5, ACSS3, ADAM8, ADAMTS14, ADAP1, ADGRF4, AJAP1, ALPK2, ALPP, AMPD3, AMTN, ANXA10, ANXA8, ANXA8L1, AOX1, APBB1IP, ASIC2, ATP6V0D2, BAIAP3, BASP1, BEND7, BEX1, BMPER, C1S, C6orf141, CA3, CACNA1C, CALB2, CCBE1, CCK, CD24, CDH4, CDH6, CGB8, CLDN11, CLU, COL1A1, COL4A6, COL5A2, COX7A1, CPVL, CPXM2, CPZ, CREB3L1, CRISPLD1, CSAG2, CSMD2, CT45A10, CXCL8, CYP2S1, DACH1, DAW1, DCT, DENND2A, DIO2, DOCK2, ELAPOR2, ELFN2, EPAS1, EPB41L4B, EREG, EYA2, F2RL2, FAM167A, FCGBP, FIBCD1, FLI1, FOLR3, FOXF1, FYB1, GAGE1, GAGE12J, GALNT6, GCNT3, GPC4, GPR68, GPR78, GPRC5C, GRAMD1B, GRB14, HHIP, HHIPL2, HKDC1, HTR2B, IGFN1, IL13RA2, IL24, IL33R, IL6, INSYN2B, JPH2, KCNA2, KCNJ15, KCNN2, KCTD4, KIAA1671, KISS1, KIT, KRT34, KRT79, KRT81, KYNU, L1CAM, LAMA5, LAMC2, LAYN, LDLRAD4, LIPG, LRRC17, MAGEA10, MAGEA11, MAGEA2B, MAGED4, MAP9, MEGF6, MGAM2, MGP, MGST1, MME, MMP1, MMP3, MYL9, MYO7B, NAP1L2, NMNAT2, NNMT, NPTX1, NPY4R, NPY4R2, PADI1, PADI3, PAGE5, PAX6, PCDHA6, PDCD1LG2, PEAR1, PITPNM3, PITX1, PLAU, PLEK2, PLEKHA6, PLXNA4, PSG4, PTGFR, PTPRN, QPCT, RAB27B, RIMS2, ROS1, RRAD, SACK1G, SAGE1, SCARA3, SCG5, SERF1B, SERPINB2, SERPINB7, SERPINE1, SH3GL2, SIRPB1, SLAMF7, SLC37A1, SLC7A8, SNAI2, SORL1, SOX11, SOX9, SPANXA1, SPANXB1, SPOCD1, SPTB, ST18, ST8SIA2, STC1, TBX1, TENM2, TMEM130, TMEM158, TMPRSS15, TSPAN10, TUBA3C, TUBA4A, VEGFC, VGLL3, VIPR1, WNT7B, WWC1, ZBTB7C, ZNF208

Column: 41419_2020_2381_MOESM8_ESM.xls-qRT-PCR-Supplementary_table_3_Primers_used_for_Real_time_PCR
Caption: were calculated according to ∆∆Ct. The primers of ANXA8, CD24, CXCL8, IL6, L1CAM, MMP1, MMP**3**  Supplementary Table 3. Primers used for Real time PCR
Genes (9): ANXA8, CD24, CXCL8, GAPDH, IL6, L1CAM, MMP1, MMP3, SOX9
